Source: Rummagene, which extracts columns of genes from supplementary tables. Genes are given as human symbols even where the study used another organism, and not in the table's order.

Genes (2470): MRPS15, UBE2Z, MRPS18C, TIMM8A, RPN1, PPP2R2D, TMED9, SMAD4, DCTN2, MLLT1, CC2D2A, VANGL2, CDK5RAP2, HERC5, POLM, DARS1, EP300, DLG3, GAPVD1, RAC1, NR1H2, XRCC3, CDK3, DCLRE1B, CBX6, SREBF2, YOD1, FEN1, DOCK1, NDUFS8, POLR2I, DNM3, GTF2F2, PPP4C, WNT7A, NDUFA8, FANCD2, JAK2, PCGF5, KIRREL1, FAU, TRAPPC10, TAF2, FKBP4, ERCC4, HIF3A, CDK6, DDX39A, SRPRB, TIMM8B, MRPS35, GATAD2B, RPSA, CDT1, NCOR2, MRE11, KDELR1, MRPS33, SCML2, ROCK2, FBXO44, TBCC, KAT7, UPF3A, MUSK, RAB3IP, UTP18, MED16, IFIH1, LDB1, NDUFAF3, RPRD1A, TRA2B, TUBA1A, CHMP4C, ITGA8, IGFBP2, ATG16L1, DCP2, FANCM, RPL32, RPL36, MTIF2, SAE1, MRPS26, BCAR1, RPLP2, NAPA, EGFR, MORF4L1, CASP8, RPL9, SRSF1, EXOSC9, TRAPPC8, COPS5, UBE2D2, IWS1, NTRK3, PSMB11, SEC63, TCF3, MRPL40, CREB1, GOLGB1, SEL1L, KLF4, HGS, GRPEL2, FBLIM1, XRN1, COPE, CAND1, TAF6, POLDIP3, RUVBL1, TLR4, AP1M1, RPS24, CSTF3, CCNE2, EEF1G, PSMC1, EZH1, KMT2A, NSL1, TRAPPC6B, ARFGAP1, RAB1A, PELI2, SUPT16H, UBE2V1, CDKN1B, CCNC, EIF3K, SMG9, TIMM10, H2BC21, PLK1, SMAD5, CPSF3, UBE2D1, ZFPM1, RPS10, WDR74, CHM, AP1B1, MRPL49, NUP153, RPLP1, MED12, SMNDC1, FBXL12, SLX1B, NUP50, FZD9, NUP88, AHI1, SRPRA, WAS, PTGES3, DNMT3A, C1D, SKP2, GPS1, VCP, ERBB3, DIS3, POLR2D, RING1, CIAO2B, STAT5B, NOXA1, TNF, SKIC8, SUZ12, NFRKB, HSPA2, LAMC3, LRP6, SRRT, RYBP, ERCC3, TIPIN, L3MBTL2, MED24, VPS36, BNIP1, CHRAC1, PCF11, RAD51B, VTA1, FGF2, TUBGCP4, HEATR1, PPP2R1A, NDUFS5, MFAP1, NCOA1, BMP2, ATP5PD, NELFCD, FNBP1, RPS27A, SNU13, JAK1, EIF2S3, POLH, NGFR, NSFL1C, EME1, PARVA, FEM1B, H3C6, SMAD6, PRIMPOL, PTK2B, ARID1B, RBBP7, MED4, PHAX, BRCA1, CXXC4, CENPM, TAF5, PRMT5, RPS15, MYB, MCM5, RHOG, VAMP8, LIN37, POLR2L, BMS1, FZD10, GRPEL1, CYTH1, MRPS24, DACT1, E2F5, RAD51C, PPP4R1, MRPS27, SH2D1A, UBE2A, HAUS7, POLE4, NUP54, GATA1, XAB2, NOTCH1, IMP4, FBXO17, GSK3A, CDC16, GABARAPL1, MAPRE1, RPS21, UBE2E1, KIF18A, PSMD11, AK6, TBL1X, SMAD3, CDKN2C, DERL2, DLG4, CEP135, RELA, DKC1, BUB1B, GIGYF2, VPS37C, STX10, CENPE, CEP164, APBB1, ATP5MC2, CYTH3, AZI2, IQGAP1, ABI2, DTX1, RPL34, RANBP2, MYSM1, NUP155, PRPF4, POLR2K, RAB8A, SEC13, SEMA4D, PECAM1, LEF1, MED29, COP1, CCNK, TUBGCP6, PDCD6, PEA15, WDR82, INSIG1, NDUFAF4, PSMD3, RPL39, CDC20, TAF1C, SEC23IP, UCHL3, TBL1XR1, H2AB1, RPL35, H2AC21, SYK, PDGFB, KARS1, ACTN1, UBE2R2, SMC1B, NFKB2, NDUFS7, PPP1R9B, SFI1, BPTF, ZFYVE16, UBC, TIMM10B, PPP1R11, TUBA1C, NDE1, MRPL38, FANCF, BCAS2, CPSF7, ACTR5, CPAP, PPP2R1B, POLR3GL, NIPBL, RB1, EPS15L1, HNRNPM, ZMAT2, MRPS31, MPHOSPH10, MRTFA, DOCK8, AMPH, SLX1A, DOCK6, CCNB1, AAK1, GRIN1, HSCB, BRPF3, KAT6A, CHMP6, H3C2, CHTF18, ANAPC4, MED9, XPO1, PSMC2, SNX3, CFL1, FBXL19, ATG3, SEC22B, RRP7A, M6PR, WDR75, KANSL3, PPARA, RAB5A, RPAP2, DVL2, RPS3, MRPL13, PARVG, BAIAP2, SUMO4, MSH5, COMMD3-BMI1, NAT10, CBX2, FKBPL, MAML3, VPS72, ACTR10, AP2S1, SRSF2, ATP5F1A, ITGB1, LYRM4, TENT4B, PPP1CC, NPRL3, CHMP4A, IQGAP3, DSP, RPS6, SKIC2, ACVR1B, SPC24, PPP1R10, LDLRAP1, RPP21, RPL10, DET1, PSMA4, MCM9, SMARCA5, ERCC5, MRPL15, RPL3, TEX10, MRPL12, RPL18, RPL15, RPA3, NRG1, STAG3, NUDT21, ANAPC5, MRPL55, BMI1, IL2, CDK8, RUVBL2, ARPC1A, SOX2, PSMD4, GOSR1, CDC40, SEC31A, PAK2, MYC, POLR1G, RFWD3, GAPDH, ITGAM, POLD2, ERCC8, DDOST, DDX52, RHOBTB3, LARS1, SNAP25, FZD5, CBX4, POLR1D, MCM10, ARHGDIA, COPS3, RPL38, GRB2, FGF16, VPS37B, CTNNBIP1, SYNJ2, ATP5F1D, IARS1, WDR20, UBA1, RPS2, ESR1, MED14, H3C10, PPP4R2, SEC24B, RPL11, LSM5, SEC61A2, NSF, TADA2A, PPARGC1A, MTA2, CSNK1A1, CTCF, DCC, POLR1E, RIPK1, TUBB2B, PPP2R3B, LY96, GSPT2, DPY30, EFNB3, TRADD, RBBP5, TUBB2A, SNX5, ORC5, APC2, STAG2, EIF3D, PGR, RBMX, SYVN1, DOCK4, NCOA6, PSMA2, AXIN2, RPS7, TFG, CPSF6, RABGGTA, VAMP2, WRN, CDCA8, MRPL50, TLN2, CCDC88C, EXOC5, WRAP53, UBA6, RRP36, HSPA9, MCM2, OSBPL1A, CNKSR2, SEC22C, MAP3K7, TAF13, TMEM67, TANK, PACSIN1, CCND1, RNF40, SLX4, CPSF1, EDC3, LRP4, COG2, KLB, WDR59, CTNND1, MYLIP, ARPC5, SEC31B, LMO2, HAUS1, TLN1, CHMP1B, WIPF1, SMARCC1, ARFGAP2, IGF1, PPP1R8, CRY1, ATP5ME, PIAS4, SYT1, ARCN1, TUBG2, MRPL22, DOCK9, CRTC2, CHEK1, POLR2F, U2AF1L4, AKT3, MRPL10, LEO1, SNRPE, NDUFA3, HIP1R, DCTN3, DCAF5, MTA3, PXN, FMNL1, HJURP, MVB12B, MED10, ARHGDIB, HAUS6, STAM, ARID4A, INO80C, POLR1F, TUSC3, AKT1, RAB12, AURKAIP1, EIF3F, GEMIN4, AURKB, ELMO1, EXOSC8, USP5, TRAPPC3, SEC24C, MSL2, NHEJ1, PCGF6, EXOSC10, PTPN22, CAPZA2, DOCK2, MRPL3, SECISBP2, UTP20, CHEK2, HAUS5, THOC2, SEC24A, SEC22A, DHX16, WASL, THOC5, USP7, ATG7, PIP5K1C, ACTB, SMAD2, FBXL4, LSM1, TIMM17A, OCRL, EIF4A1, CITED2, CIAO3, EIF2B5, EIF4A2, DDX46, RARA, MRPL39, YWHAZ, KAT5, RBM5, H2BC14, FGFR4, ING4, GOLGA2, LSM7, LAS1L, U2AF2, RPS25, CRNKL1, MRPL33, LTV1, PSMB3, NUP85, ARF6, RFC5, ORC6, UBE2M, H3C12, SGF29, MRPL43, SALL4, SNRPF, SIRT1, OS9, NFKBIB, PPARG, IL6, EEFSEC, NEK2, NXF1, AEBP2, AREL1, LSM8, PDCD6IP, PFN1, PAG1, H2BC11, BIN1, HNRNPK, POLR3F, TBP, FANCG, PPP2CA, SNAP23, IGF2, ANAPC2, PPP1R7, CPLX1, ITGAV, IRS2, SNRPB2, NXT2, AP1G1, WDR33, RAB1B, SF3A2, RAD18, ARID2, KIF2A, DSCC1, CUX1, RPAP3, PSME4, CYLD, LSM3, SH3RF1, MED21, RPS27L, ROR1, ATP5MC3, MYOG, CHMP3, MBD3, RANGAP1, SOS1, TIAM1, STX3, NPAS2, RNF2, NEDD1, MCM6, PSMD2, MAD1L1, ANAPC1, PSMD1, CPSF4, WDR18, TCF7L2, SF3A3, STT3B, CBX3, BUB1, DNAJC6, RPS29, DCUN1D5, IKBKE, ZW10, GABARAPL2, STAMBP, TBC1D5, PPIH, VASP, ELOA, SMAD9, CENPN, GTF2F1, RNPC3, NCKAP1, MDM4, RNF144B, SMG7, PER1, NDUFV2, DAB2, RNF20, CENPL, PPP2R5B, WAPL, MAPRE3, MRPL47, COG5, PMS2, SMARCA4, KMT2C, PRIM1, LNX1, POLD1, GDI2, PPIL1, MED22, ZNF593, KPNA2, HSBP1, ACTR2, SKIC3, H4C1, EIF2S1, UBE2U, UTP6, RHOB, RBCK1, LAMA2, MRPS28, ACTR1A, TSG101, PARVB, SOST, NDUFAF7, PTCD3, EIF4G2, NDUFA6, CSK, AGFG1, UFD1, ARHGDIG, PHC1, RNF139, TIMELESS, DAP3, UTP14C, DYNC1I1, BLM, ELMO2, POLR3H, BRK1, GRIN2A, CUL3, RINT1, NUP205, IGF1R, NCKAP1L, GEMIN2, CDH3, COPZ2, HSPA8, UIMC1, POP1, GOSR2, GFM2, MT-ND3, CBY1, FBXL14, MRPL2, ARFGAP3, PIK3R1, NUP62, FXN, H2AX, SNRNP35, RPA4, BTRC, EPHB3, PAIP1, IGFBP1, FNBP1L, SOCS6, SUGT1, ATR, PPIE, SAR1B, HIP1, CDC73, FGFR1, H2AC25, CYFIP2, BARD1, COPG2, USO1, USP22, ITGA3, MSL1, FBXO9, GIGYF1, NLRC5, CDK2, FBXO27, PWP2, MUS81, NDUFA10, LRWD1, ELOB, LIG1, GTF2H2, SUMO2, EMG1, TOPBP1, CAPZA1, NDUFV3, LAMA1, FANCL, RPL23A, NELFA, POLR3E, EIF2A, MAX, PAM16, NUP93, UBXN7, EPRS1, PPP2R2C, DNMT1, KPNA1, NOP56, KEAP1, MRPL17, MVB12A, UBA2, BAZ1A, ATP5F1C, RPS16, HAUS4, CCND3, TRAPPC1, RBM22, ANAPC11, STRAP, WDR12, SMARCAL1, TNKS, CDC23, GADD45A, SEC61A1, NGF, FLNA, MRPL41, PIK3R3, MED20, FOXO3, TADA3, INSR, DAAM1, MDM2, POLR1C, EXOC1, NELFB, PCNA, RMI2, SRP9, PAPOLA, RCC2, AHR, NHP2, RPL35A, TFIP11, MYOD1, HIF1A, SUMO1, MED30, CSNK2A1, YEATS4, NTF3, RPS5, MAGOH, GSK3B, RBSN, ZNRF2, VPS26A, OXA1L, COG4, USP10, GTF2H3, ZFC3H1, SEC16A, SNRPA, CSNK2A2, DHX38, TCF4, MRPL20, RAD17, FCF1, STRADA, PRPF19, PIH1D1, EIF2B3, SOCS2, TBCD, USE1, CHUK, MTIF3, XRCC4, FBXW7, TNFRSF10B, SRSF6, PREB, HSP90AB1, HDAC1, SUPT5H, MIOS, HUS1, BMPR1A, MRPL44, MTA1, TRAF3, RXRB, CEP192, PSMC4, H2BC5, TAF1, FBXW8, MSL3, SRSF4, MYO1C, SNX2, KLHL11, STAT4, CCNT2, CDK13, RNF135, CUL1, EXOC3, CWC25, GTF2H1, DKK1, PSMD8, REPS1, PPP2R2A, EIF2B4, MRPL32, GDI1, ZFAND6, RBBP8, NDUFA13, TAF4, TUFM, TAB2, NOP14, NDUFAF6, CDK12, PSMD10, RAN, CHD3, ARFIP2, ETF1, SMAD7, SEC24D, SMURF1, THUMPD1, SF3B1, POU5F1, SRC, CAPZB, RAC2, VDR, COG7, PLCG1, PPP5C, TRAF1, AP4B1, KIRREL3, PER2, MRPS14, DBF4, H2AC20, VAMP3, ASAP1, SP100, DVL3, SEC61G, TUBB4A, NDUFV1, TAF12, MRPL34, JAK3, UBR2, STX5, SNAP91, REPS2, PMF1, PHF12, MRPL24, CRY2, SHC3, PPP2CB, TAF7, VPS51, RPS3A, MSH6, ACTR1B, SNRNP70, ROCK1, DKK2, CIT, RPS23, NDUFB4, DCP1A, MRPS6, WASF2, CUL4A, RNF111, E2F3, H3C11, PIK3R2, U2AF1, CD47, CEP76, SMARCC2, DNA2, CHCHD1, PPP1CB, UBE2I, ATP5PF, TCEA1, NCF1, JUP, CDK7, POP4, PPP2R5D, NDUFAB1, PLRG1, NTRK1, RHOC, EDC4, SMG1, RPA1, RAB11A, ACVR1C, GADD45GIP1, MRPL18, POLR1A, ATG16L2, BET1L, CNKSR1, KAT2B, WDTC1, ACTG1, HBEGF, VTI1A, H2AZ2, FZR1, SMARCD2, NUDC, PIK3CB, ITSN2, NCOR1, PRKN, ARNT, DYNLT1, DCTN6, NUF2, UBE2B, RABGEF1, EPHB1, DMAP1, RPL23, NDEL1, RAD9A, EXOC2, CDC37, ARHGEF6, E2F1, H2BC18, AP1S3, EBNA1BP2, MED1, KSR1, RABEP1, RPL37, THOC7, STX17, PHF21A, UBE2D4, TAF11, STAG1, RPL19, NDUFS2, PSMA1, MRPS11, AAAS, PCGF3, THOC6, RPL27, MYO5B, TSFM, STX1B, SHPRH, MED17, TOP3A, CRCP, MRPL21, RPL26, FBXL15, MT-ND1, UHRF1, H2AC12, CDK1, EFTUD2, CDK9, FAAP24, UTP15, ITGB3, HUWE1, SMURF2, FEM1A, UNC13B, UBE2E2, SRP68, TIMM50, CENPH, PYM1, EXOC4, RPL18A, VPS28, RPL37A, PSMA7, RPL22, RIOK2, RAD23A, TRAPPC9, VPS52, MRPS2, SMG6, MTREX, RPS14, SNAP29, RBPJ, GTF2H4, DCUN1D2, TRIO, VPS4A, PIN1, CXXC1, GABARAP, ATP5F1E, WDR48, KDM4A, KANSL2, MAP3K1, EIF4G1, GEMIN7, PRPF8, MRPL16, SPOPL, LIMS2, MED8, FN1, FAF2, ING5, CPSF2, WLS, AFF4, DDX20, NUP160, ACVR2A, IGFBP5, MIB2, TERT, UTP11, ANAPC10, TCF12, RBX1, SIKE1, HSPG2, ARNT2, FBXW2, FZD4, RPL8, UBE3C, MRPS18B, PPP2R5A, STX6, ASF1B, SAP30, MCRS1, VPS37A, ARRB2, PSMB6, MYD88, H2BC3, XPA, CCND2, GGA1, SEC23A, CLASP2, RAD51D, PPP1R15B, EIF6, CYFIP1, STIP1, POLR1H, RAE1, PAFAH1B2, UBE2G1, RYK, NR3C1, CHAF1A, TMED10, STAT5A, MAP1LC3A, SNRPA1, ACIN1, CDK4, UTP25, SNW1, RTKN, AP2M1, HECTD3, CTNNA2, PSMC6, TLR3, DCTN1, NOL9, ACAD9, STX16, NDUFA11, FIP1L1, NTRK2, NEDD4L, YWHAG, RUNX3, DYNC1LI2, CTTN, EXOSC2, DEPDC5, MED23, BANP, H2BC1, LYN, CLTA, ARPC3, NTF4, GTF3C3, NCBP1, CISH, RXRG, RARB, CWC22, RAD9B, RPS12, ARHGAP35, PHC3, CBFB, TUBG1, RSU1, SRSF3, MAML1, SINHCAF, MAU2, ATG5, TAF3, GIT1, NECAP1, VAMP4, NUP98, SF3A1, NPRL2, CREBBP, MRRF, UBD, H2AJ, NDUFB2, PES1, UTP14A, WDR3, POLR2E, SYF2, KANSL1, MRPL53, ORC3, WNT11, NDUFS3, SUDS3, MRPL46, SCRIB, TIMM9, COPB1, RTF1, RCL1, EIF3L, SRRM2, CDH17, GEMIN6, RPL4, TP53BP2, FGF9, VAMP7, H2AC6, MSH2, TIMM23, NDUFS6, COPA, NOP10, EPAS1, VPS50, EFNB2, PRIM2, ENY2, PDGFRB, MRPL27, SPOP, MT-ND2, COG1, VPS4B, PTK2, YY1, MRPL45, COPS7A, PUF60, PTPN11, POLL, HDAC8, CHML, USP1, EIF4B, TRAPPC4, TAF5L, ATG12, GP1BA, NXF2, CECR2, NBN, CSTF2T, WNT3A, MRPL51, CRK, WBP4, SNRNP200, CDH5, GNL3, HAT1, EIF4E2, RBMX2, NEDD8, DNAJB1, MRPL14, NDUFB10, PRPF6, RPL3L, NBAS, DLGAP1, SHC4, AURKA, SARNP, WNT3, CLTB, CYTH2, NDUFB11, TUBA4A, SRP19, PAFAH1B1, KRAS, CBX7, CHMP5, DDX6, BUD13, PINK1, POLK, CEP152, UTP3, SRP54, TRIM25, MRPL28, EPHB4, IKBKB, SMARCA1, CIAO1, WIPF2, GAB1, TAF10, TIMM13, MCM7, HAUS8, DTX2, PELI3, RAB7A, IL1R1, STK11, WDR24, RPL10L, HSPA1B, LAMA3, TRRAP, SUPT4H1, EXOC6B, MTRF1L, PKN2, POLE, COPS2, DNM1, PTPN1, SCAP, ANAPC16, MT-ND5, AHSA1, MT-ND6, SAR1A, ATP5PO, WNT4, SEH1L, NDUFB5, CUL4B, CUL5, KAT2A, TIMM21, SMARCE1, ING3, H3C1, SUPT6H, EIF3E, RNF5, YWHAH, H3C7, NDUFS4, CDKN2A, PICALM, ADRM1, DOCK11, GATAD2A, CDH1, TFDP1, BRF1, KIF2C, RPP30, MED28, TIMM17B, SIAH1, CBX8, RAB9A, GTF2B, MT-ND4, PFN2, WNT1, UBE2D3, DVL1, RBBP4, POLR3B, MYO10, ARAF, LSM10, SART3, FANCI, RPS13, MRPL48, PYCARD, LSM11, DDX23, RPS8, FADD, AQR, SF3B6, LAMA5, GTF2A1, SNF8, CENPC, NDUFB9, UCHL5, PRPF31, RAB11FIP2, NPHP1, ATP5MC1, HAUS2, DYNC1LI1, STAM2, WDR43, NEDD4, USP12, PTPN6, HACE1, STXBP3, BLNK, DLGAP4, EIF4E, CTDP1, CHD4, PHF19, RPA2, INCENP, AP2B1, EEF1D, RAD23B, PDPK1, DDB1, GTF2A2, CDC26, RMI1, MRPL30, VAV1, CDC6, OGT, DCAF10, E2F6, NDUFAF1, NUP214, LONRF1, GINS3, ARPC2, UPF2, DDX39B, BMPR1B, SIAH2, DAXX, DYNC1I2, NR1D1, NUP210, WASF3, CHMP1A, SMARCB1, GFM1, RAB3A, INO80, EHMT2, NXT1, RPL7, VPS37D, ATM, BDP1, POP5, UBE2G2, LAMC1, HELB, UCHL1, DSN1, PHF5A, SMARCD3, MED13, H2BC15, EIF2S2, SRSF9, MRPL36, COPS7B, NDUFA9, NGLY1, NUTF2, RAB6A, INHBA, U2SURP, TUBA1B, MCM4, UBA52, YKT6, CCNT1, RARG, RAD21, DNAJC19, RPL26L1, DNMT3B, TSR1, BRD1, SMG5, PCGF1, RPL6, WNT5A, RAB5B, WASF1, ATP5MG, CLOCK, SKIL, POLA2, FGFR2, MRPS21, CAB39, FAAP100, UBA7, EFNB1, RNF31, CLSPN, PNO1, PSMB1, LIN9, SRRM1, HCFC1, POLR2H, EIF1AX, PLK4, ERCC6L, EPC1, RAB8B, TRAPPC5, EXOSC1, PSMB7, USP47, PCNT, MBD2, DDX49, CEP72, PPP2R5E, IMP3, LSM6, KMT2D, TOLLIP, MRPS25, TRAF6, ERCC2, DLGAP3, VPS35, RPL21, KDM1A, RAB11FIP3, POLR3K, MAGT1, MYO6, CCNB3, TRAPPC12, WNT16, OTUB1, POLE3, DOCK3, STX1A, KRR1, CLIP1, PATL1, EIF2B1, ERBB2, NOC4L, SMAD1, TAB3, SHC1, TBCE, FGF20, RRN3, AR, DCAF13, CEP63, HSPA1A, EXOSC7, HIPK2, TRAPPC2L, PAK3, PALB2, CTNNBL1, BAZ1B, UTP4, GTF2E2, GINS2, NUP35, CCNF, FRAT1, WDR77, MRPS10, STON2, SMC3, RPP14, EGF, MRPL54, KLHL12, BICD2, MMS19, DCUN1D1, REV1, TNFSF10, PHF1, UBB, RPS9, SMC1A, MAPK1, MRPL42, STXBP2, SF1, ILK, BIRC3, TMED2, NDUFA12, RCOR1, NOP58, PSMB5, TUBB, TRIP12, GCC2, INS, CHMP7, FBXW9, SNRPD2, AMER1, MRPL11, ZWINT, NOB1, MED27, MRPL35, UBE2K, TAF6L, GAR1, UBOX5, CDC42, SF3B2, CCNA1, BCL9, GPKOW, H3C8, HSP90AA1, TADA2B, PPP1R2, PABPC1, HMGB1, AP2A1, SH3GL3, FGF23, MRPS9, DOCK10, PKN1, XPC, CSNK2B, RAPGEF1, KAT8, SF3B5, RAB9B, EXO1, PKN3, XRCC6, DYNLRB1, ZER1, HRAS, YARS1, NDUFC2, E2F2, NUMB, SIN3A, CTNNB1, PAF1, ROR2, NF1, TICAM1, SUPT3H, SUPT7L, IRF7, COPZ1, MGA, STAT1, MRPS12, BET1, SMARCD1, MRPL9, IQCB1, ACVR2B, H2BC12, LIN52, GBF1, NDUFB3, MNAT1, UBR1, YAF2, UBE2L6, RPLP0, TPR, RAB6B, RIGI, SQSTM1, SCFD1, RPS18, NDUFA5, DIS3L, RPL22L1, PPIL3, SNX9, HDAC6, CD40, MAD2L1, IRF3, SPTBN4, SHANK2, RPGRIP1L, RARS1, ARF1, REL, COG8, CTR9, EXOSC4, FZD1, USP8, TUBGCP2, UBE4A, RXRA, MCMBP, TRAF7, CDKN1A, TRAPPC2, CSNK1D, EPHB2, TAB1, NUP107, UBE2E3, SLBP, NUMA1, SETD1B, RPL24, TNFRSF1B, POLA1, DDX47, RPL14, MRPS7, MED26, TBL3, MAP2K2, VPS25, MSH3, FBXO5, HAUS3, ACTN4, NPHS1, RALGDS, UBE2F, EIF4G3, CLTC, ATG10, RAB5C, SH3GL1, HSPD1, NAPB, RPL10A, LSM2, FZD7, INPPL1, MSH4, KIFC1, THOC3, ATP5PB, BIRC2, PNPT1, BIRC5, E2F4, CHAF1B, CDK19, CCNB2, GPS2, NPLOC4, FGF19, KNTC1, RFC1, PSMD9, MED13L, MZT2B, MZT1, POLR1B, KMT2B, RIMS1, EXOC6, MEAF6, RPL36AL, NCBP2, RPL17, PPID, MIS12, CCNA2, ING2, ZNRF1, CAV1, KPNB1, PDCD11, AIMP2, PSMB10, MAD2L2, VPS29, COPS8, TRAF2, H2AC7, FANCE, TADA1, NANOG, ESRRA, TXNL4A, KAT6B, RIOK3, UPF3B, TP53, UBE2N, DIAPH1, PAXIP1, FANCB, CD2BP2, APP, SENP8, SNRPC, XRCC5, UBE2J2, CCP110, STXBP1, H2BC12L, PPIL4, LIMS1, RPS20, MED18, CENPA, MAVS, IK, TNFRSF1A, SH3GL2, TPX2, WDR46, NDC80, CEP97, EXOC7, SPC25, POLE2, NUP133, CBLB, ARL1, RRP9, CENPI, SNRPD3, XRCC2, FAN1, NDUFC1, RNF103-CHMP3, CENPT, AGRN, RPP38, GGA3, CENPO, LRP5, RAP1B, EIF4E3, JARID2, GAB2, MCM3, NDUFA2, ACTL6A, GINS4, SRP14, DDB2, NDUFB1, COPG1, PSMD12, PQBP1, UBXN1, RFC2, RFC3, RPL39L, ASXL2, ACTR8, NOTCH2, GTF2E1, ITSN1, CDC27, SKI, SF3B4, MRPL52, SSRP1, BRPF1, MRPL19, RPL36A, GAK, MED7, FZD6, PSMD13, NSA2, RPS28, NUP43, SFRP2, PSMA3, MRPS18A, HSPA1L, RPS19, PLCG2, SMARCA2, RPS27, PHF20, KDM6A, VPS54, SUPT20H, TACC3, DOK1, RPL29, EIF3M, ATRIP, BUD31, ERCC1, RAP1A, TACC2, PABPN1, BRF2, MRPS23, EGLN1, HDAC3, ARPC1B, PSMC3, NOTCH3, NDUFS1, RAD52, FUNDC1, ALYREF, CKS1B, IRS1, EIF4A3, DYNLL2, UBE2C, PPP4R4, KIT, EIF4H, BRCA2, NAF1, ECSIT, WWP1, DDA1, EED, ARRB1, NOL11, CTNNA1, BOP1, POLR2A, CHERP, FYN, SUMO3, RFC4, NR1H3, SEC16B, SH3KBP1, NCOA3, LTA, EXOSC5, SRP72, PDS5A, PPP1R12A, EXOSC3, TUBA3E, UBE2V2, PPP2R5C, SOS2, RAC3, EIF5B, HDAC2, NCOA2, MLLT3, NDUFB8, SYNJ1, RPS11, NOS3, JADE3, TICAM2, AMFR, POLR2J, SAP30L, WDR36, CD2AP, EPN1, EEF1B2, CRKL, MAPK3, SNRNP40, RPL27A, MAGOHB, RPL13, EIF3G, POLR3D, THOC1, FBXO6, SMN2, SHARPIN, AXIN1, TMEM216, CEP290, EIF3A, CKAP5, EPN2, DCAF1, REV3L, POLR3C, MRPS5, COPS6, ANAPC15, H3C4, RPL7A, FGFR3, EIF3B, TP53BP1, CD40LG, RAF1, ARID1A, DHX15, PRPF3, CHMP2A, BRAF, FGF1, IGFBP6, CHMP4B, VPS53, NDUFAF5, EIF3C, RNGTT, IL10, RGP1, PDS5B, SF3B3, SHC2, MRPL4, NPHP4, SUV39H1, ARHGEF7, IRAK1, NFKBIE, CWC27, MT-ATP6, CBL, SOX9, RPS15A, RBL2, RNF4, RIC1, POLR3A, CUL2, DMC1, FKBP5, FCHO2, IKBKG, DYNLL1, IGFBP4, MAMLD1, HSF1, NDUFA1, RPL12, WDR5, TUBB4B, ATP5MF, STX4, PSMA5, MRPL1, DLGAP2, CDC45, SYMPK, DHX37, MAP2K1, KBTBD13, NME7, ATXN3, EIF3J, COG3, RNMT, STUB1, POLD3, PRPF39, CLTCL1, RAB11B, PML, SHANK1, TAX1BP3, AKT2, EIF2B2, DTL, PSMB2, FRS2, PAFAH1B3, MAP1LC3B, ARF4, CASC3, H2BC13, MDC1, RUNX1, SNRPG, ANAPC7, NCK1, DCP1B, SMU1, ITCH, PPP1R12B, STT3A, SNRPD1, RAD51, RHOA, IL21, RPL31, CDC34, SIRPA, SPRY2, CWC15, ZMAT5, H2BC9, CLP1, RPL28, FBXW11, NFKBIA, CLNS1A, NID1, BYSL, PCGF2, FBL, EPHB6, EIF3H, POLR2C, AUTS2, RPS4X, HNRNPA3, TNFRSF10C, RAD1, DAG1, MLH1, H2AC1, ERBIN, UBE2T, HSPE1, RHOH, CSNK1E, RALA, RAD50, UBA3, UBE2S, PSMD14, MPHOSPH6, RAD21L1, LIG4, SNRPB, VPS45, CENPW, ACTR3, CKS2, EEF1A1, AVPR2, ASH2L, NDUFB7, RPRD1B, RPL5, AIMP1, FANCA, SNX6, YWHAB, IGBP1, AP3B1, PPP1CA, PLXNB1, GSPT1, PAK1, WNT8A, SOCS5, STX18, CCNE1, IRAK4, DHX8, ARIH1, PSME3, TAF8, NAE1, FANCC, NOL6, TRIP10, USP39, GMNN, CDC5L, SLU7, PSMB8, IL1B, CSTF2, KLHL2, NFKB1, ELOC, CDKN2B, LIN54, RELB, SKP1, PRICKLE1, SNX1, NELFE, POLR2B, DNM2, PSMB9, NUP37, MRPS34, PHC2, WIPI2, KNL1, NDUFA7, ABI1, H2AZ1, TRAPPC3L, MRPL37, CETN2, PPP4R3B, PSMD7, EXOC8, WIPF3, RPS17, PSMB4, RIOK1, PSMA8, DOCK7, EIF3I, ISG15, RPS26, MED6, COPS9, HLTF, LSM4, DCTN5, COPS4, PRKDC, VHL, KSR2, UBE3A, MAP1LC3C, DYNC1H1, MED31, ATXN7L3, ERLEC1, STAT3, USP14, SART1, ZWILCH, PSMC5, SPRTN, CHMP2B, SNRPN, VPS26B, GTF2H5, RPN2, SEC62, POLI, HBS1L, EZH2, SEC61B, CENPK, COPB2, MBD6, UPF1, BAP1, RNF7, MRPS22, NGDN, H3-4, SOCS1, PRPF38A, ATXN7, TUBGCP3, PSMA6, ZSWIM8, CDC7, DPF3, LAMB1, STX12, PIK3CA, SETD1A, FZD3, LRFN2, COG6, DCUN1D4, BUB3, VCL, TIMM22, TIMM44, DLG2, BMAL1, DERL1, CSTF1, PRPF40A, INTS5, MRPS17, FBXO11, TUBGCP5, H3C3, NOG, DERL3, RBM8A, XPO5, EIF4EBP1, GRIN2B, NRAS, PSMD6, H2AC14, MRPS30, DCTN4, RPL30, CD14, DCUN1D3, RAB7B, APC, DAD1, ANAPC13, ARPC4, BMPR2, EXOSC6, POLR2G, MCM8, SMG8, EP400, PELI1, IQGAP2, SOCS3, RET, PYGO1, ZRSR2, EPS15, SRSF5, GINS1, CCNH, MAP3K14, RBL1, HERC6, MRPL58, H2BC17, RABGGTB, PLIN3, APBB1IP, TAL1, DCAF6, NAPG, SUPV3L1, ORC2, AP2A2, LMO1, FEM1C, FLNC, SMN1, ORC1, NDUFB6, LTBR, ATP5F1B, TBK1, ORC4, FBH1, RPL13A, MRPS16, GORASP1, MED15, TAF9B, RNPS1
Column: 12859_2022_4598_MOESM3_ESM.xlsx-ppi_pred_suppl_dataset_1_human-Please_note_that_further_validation_should_be_undertaken_before_the_practical_use_of_these_predictions; 12859_2022_4598_MOESM3_ESM.xlsx-ppi_pred_suppl_dataset_1_human-Unnamed_1
Caption: database. Additionally, all predicted PPIs by our cGAN model are provided in Additional files **3**  Additional file 3: Dataset S1. Prediction results for Homo sapiens. Unvalidated human PPI predictions of the cGAN model, which was trained to predict the N100 connectivity from the N90 level, then was used to produce new predictions (~ N110) from the N100 level. See the Implementation section for more details. STRING protein identifiers are mapped to preferred gene names according to information in the STRING database

Paper: PMC8858570 (part 1 of 2)
